Paper: PMC5415145
Source: Rummagene, which extracts columns of genes from supplementary tables. Genes are given as human symbols even where the study used another organism, and not in the table's order.

Column: main.nxml--Gene_symbol
Caption: software according to Ensembl. All primers were synthesized by Invitrogen Biotechnology (Shanghai) Co., Ltd. (**Table 1**)  Primer sequences used in this studySRD5A3SGCZDLC1GBE1GALNT9DNAJB6GAPDH
Genes (7): DLC1, GBE1, SRD5A3, SGCZ, DNAJB6, GAPDH, GALNT9
